Paper: PMC12361025
Source: Rummagene, which extracts columns of genes from supplementary tables. Genes are given as human symbols even where the study used another organism, and not in the table's order.

Column: 12672_2025_Article_3215.nxml-Table_2-Symbol
Genes (17): ASF1B, CDK1, CKAP2L, ESPL1, GABRQ, IGSF1, LGI3, MTFR2, PAGE4, PLK1, POLQ, RBFOX3, SHCBP1, SLC7A4, SPAG5, SRD5A2, TPX2

Column: 12672_2025_Article_3215.nxml-Table_3-Exposure
Genes (10): AURKB, CDC45, CDCA2, ESPL1, KIF15, KIF18B, KIFC1, NEK2, PKMYT1, UHRF1
